Source: Rummagene, which extracts columns of genes from supplementary tables. Genes are given as human symbols even where the study used another organism, and not in the table's order.

Genes (51): ACKR2, ACTA1, BLNK, BTK, CCR6, CD19, CD22, CD40, CD72, CD79A, CD79B, CIITA, CR2, CRLF1, CSPG5, CXCL11, CXCL13, ESM1, ESRRG, FCGR2B, GDF11, GDF15, GLP1R, HBEGF, HSPA1A, HSPA1B, IL10, IL1A, IL21, IL22RA2, IL5RA, IL9R, JUN, PLAUR, PLCG2, PRLR, PTGS2, PTHLH, PTN, RARB, RASGRP3, RXFP1, SEMA7A, SLPI, SYK, TNFRSF13B, TNFRSF13C, TNFRSF17, TNFSF15, TNFSF18, VGF
Column: Table_4.xlsx-Sheet1-Table_S4_A_list_of_immune-related_differential_expressed_genes_IRGs

Genes (11): ACVR2B, CALCB, CBLB, CXCL5, GDF10, LGR5, MARCO, NEO1, NTF3, PROC, SPP1
Column: Table_4.xlsx-Sheet1-Unnamed_1

Paper: PMC10803406
